Paper: PMC5140759 (part 4 of 4)
Gene lists read by software from the paper's tables and supplementary files (Rummagene). Names were converted to human gene symbols, whatever the organism studied; row order is not kept.

Column: NIHMS819001-supplement-supp_dataset3.xlsx-a_APA_all_cell_types-Table_S3a_APA_events_96_hours_post_HCMV_infection_in_HFFs_NPCs_and_ECs
Caption: events resulted in shortened 3′UTRs post-infection in the three cell types (Fig. 1a and **Supplementary Data Set 3**)
Genes (324): ABT1, ADNP, AK1, AK2, AK4, AKAP12, AKT2, ANAPC1, ANKH, ANXA4, ANXA7, APBA2, APEX2, APP, ARG2, ARHGAP26, ARHGAP32, ARID1A, ARIH1, ARL5B, ARMCX3, ARPP19, ATG2B, ATMIN, ATP5MC3, AVL9, AZIN1, BACE2, BBIP1, BPNT2, BRK1, BZW1, CABLES2, CAPZB, CARHSP1, CAV1, CAV2, CBX6, CCAR1, CCDC149, CCDC93, CCT6A, CD44, CDC42BPA, CDIP1, CDK16, CDK9, CEBPG, CENPO, CIRBP, CLU, CMPK1, CNIH4, CNOT6L, COL4A2, COMMD2, COMT, COPS7B, CPD, CRLS1, CSNK1G3, CTDSP2, CTSB, CUL2, CYFIP1, CYTH2, DBNL, DCAF10, DCAF11, DCUN1D3, DCUN1D4, DDI2, DHX40, DNAJA1, DNAJC5, DNM1L, DPP8, DPYSL3, DSTN, ECE1, EIF1, EIF2S1, EIF3F, EIF4E, EIF4EBP2, EPB41L1, EPG5, ETNK1, EXT1, EXT2, FAHD2A, FAM199X, FAR1, FCHSD1, FEM1B, FKBP14, FMR1, FXR1, G3BP1, GALNT10, GFPT1, GLIPR1, GNAQ, GNPNAT1, GOLT1B, GPCPD1, GPR107, GSPT1, GTPBP4, HAPSTR1, HELZ, HEXIM1, HGSNAT, HLA-E, HMGB3, HMGCR, HNRNPDL, HNRNPH3, HNRNPL, HNRNPU, HPS1, HSBP1, HSPA4L, ICMT, IGFBP7, IL13RA1, ILF3, IRF2BP2, ITM2B, JPT1, KDELR2, KLF7, KPNA4, LAMTOR3, LARP4, LARS1, LEPROT, LIN54, LITAF, LMBR1, LMO4, LRCH3, LRPAP1, LSM14A, LSM4, LSS, MAP3K7, MEF2D, METRN, METTL2B, METTL9, MLLT6, MMP2, MORF4L1, MTMR9, MXD1, NAA15, NAA50, NADK, NAMPT, NAP1L1, NARS1, NASP, NEDD4L, NEMP1, NETO2, NIBAN1, NIPA1, NKAPD1, NKIRAS1, NOMO2, NOMO3, NR3C1, NRP2, NSD2, NSFL1C, NUFIP2, NUS1, NXPE3, OAZ2, OGFOD3, OSBPL2, PALM2AKAP2, PCGF3, PCYT1A, PDCD6IP, PDS5A, PGK1, PLEKHG2, PLXNA2, PPIA, PPM1A, PPP1CB, PPP1R2, PRDX6, PREPL, PRKCA, PRNP, PRRC2B, PSMA2, PSMB2, PSME4, PTP4A1, PTP4A2, QSOX1, RAB18, RAB8A, RAB8B, RAN, RASA4, RBM15B, RCAN3, RER1, RHEB, RHNO1, RLIG1, RLIM, RMND5A, RMP64, RPL15, RPL23, RPL31, RPS23, RPS28, RPS6KA3, RRAS2, RSU1, RTCA, SAP30BP, SAR1B, SARM1, SBNO1, SCARB2, SERF2, SERINC3, SERTAD4, SETX, SFT2D2, SFXN1, SIK2, SKP1, SLC12A2, SLC35E1, SMAD3, SMAD4, SMAD5, SMCHD1, SMIM14, SNTB2, SNX1, SNX3, SOCS5, SOD2, SOS1, SPAG9, SPARC, SPOUT1, SQSTM1, SRP14, SRSF7, SSR1, ST13, STK16, STMN1, STX3, SUPT4H1, SYNRG, TANK, TBC1D1, TBC1D20, TBC1D9B, TCF3, TCP1, TFAM, THBS1, TM2D2, TM7SF3, TM9SF3, TMED10, TMED7-TICAM2, TMEM183A, TMEM192, TMEM39A, TMEM50A, TMEM65, TMF1, TNFAIP1, TNPO1, TRAK2, TSPAN14, TSPAN6, TUBB, TXNDC15, UBE2G1, UBE2H, UBE2L3, UBE2V1, UBE3C, UBXN7, UQCR11, UQCRB, USP3, USP31, USP7, USP8, UTP25, VAPB, VCF1, VPS41, VTI1B, WAC, WDR26, WIZ, XPOT, YWHAZ, YY1, ZBTB10, ZBTB44, ZDHHC2, ZDHHC9, ZFP36L1, ZNF585B, ZNF706, ZNF84

Column: NIHMS819001-supplement-supp_dataset3.xlsx-b_Mock_vs_HCMV_HFFs-Table_S3b_APA_events_48_hours_post_HCMV_infection_in_HFFs
Caption: events resulted in shortened 3′UTRs post-infection in the three cell types (Fig. 1a and **Supplementary Data Set 3**)
Genes (440): ACBD3, ACOX3, ACTB, ACTG1, ADAM9, ADH5, AFG3L2, AGFG1, AGO1, AK2, ALG2, ANGPTL2, ANP32E, ANXA5, AP2B1, APBA2, APH1B, APP, ARG2, ARHGAP26, ARIH1, ARL6IP5, ARPC5, ARSB, ASB1, ATG13, ATG4B, ATG7, ATL3, ATMIN, ATP2A2, ATP5MC3, ATP8B2, ATPAF1, ATXN10, AVL9, AZIN1, BBIP1, BCL2L13, BIVM, BMP2K, BTBD9, C2CD2L, CALM3, CAND1, CBX6, CC2D1B, CCBE1, CCDC117, CCDC149, CCDC80, CCND1, CCT6A, CD109, CD59, CD99L2, CDC42BPA, CDC42EP3, CDC42SE1, CDH11, CDH2, CDK2AP1, CDKN1B, CHD3, CLCN7, CLTC, CLU, CNBP, CNIH1, CNIH4, CNOT6L, CNP, COG8, COL12A1, COL4A2, COL5A2, COMMD2, COPG1, CRIM1, CSNK1D, CTBP2, CTSB, CTSD, CUL3, CYB5A, CYB5B, CYBRD1, CYCS, CYLD, CYTH2, DCAF17, DCAF8, DCUN1D4, DDI2, DDX3X, DEGS1, DHCR24, DHX33, DNAJA1, DNAJC5, DNAJC8, DNM1L, DPYSL3, DSTN, DTWD1, DUSP3, EIF3A, EIF4EBP2, ELP2, ELP3, ENOSF1, ENTPD6, ENY2, EPB41L1, EPG5, EPN2, ERBIN, ETNK1, EXOC5, EXT2, F3, FAM174B, FCHSD1, FKBP1A, FKBP7, FKTN, FUBP3, FUT4, FYRD1, FZR1, G3BP1, GALNT2, GANAB, GCLM, GDE1, GDI2, GHITM, GLIPR2, GNA12, GNAZ, GNPNAT1, GNS, GOLT1B, GPCPD1, GPR107, GPRC5A, GRB10, GREM1, GRSF1, GSPT1, GTPBP1, GTPBP4, GXYLT1, H1-0, HEBP2, HGSNAT, HMGCR, HNRNPA0, HNRNPA2B1, HNRNPC, HNRNPD, HNRNPDL, HP1BP3, HYCC1, HYCC2, ICMT, IGFBP7, IL13RA1, INPPL1, IRAK3, IRF2BP2, IRS1, ITGB5, ITM2B, IVD, JADE2, JAGN1, JPT1, KLF7, KPNA1, LAMC1, LAMP2, LAMTOR3, LARP4B, LASP1, LITAF, LMAN2, LMBR1, LONP2, LPGAT1, LRCH3, LRRC14, LTBP1, LTBP2, LUZP1, M6PR, MAP3K7, MAPKAP1, MARK1, MED8, METTL9, MICALL1, MKLN1, MLXIP, MME, MMP14, MPI, MPZL1, MRFAP1, MRPS10, MRPS25, MSTO1, MXD1, MXD4, MYO1B, MYO1C, MYOF, NADK, NAMPT, NBL1, NCBP1, NDFIP1, NFASC, NFATC4, NFE2L1, NFIX, NFYB, NFYC, NPEPPS, NSFL1C, NUDT9, NUS1, OAZ1, OAZ2, OGFOD2, OGT, OXR1, P4HA1, P4HB, PACS2, PAIP1, PANK3, PARP1, PARVA, PCBP2, PCGF3, PCYOX1, PCYT1A, PCYT2, PDCD6IP, PDK2, PDXDC1, PEA15, PEX26, PGAM1, PGK1, PGM3, PGPEP1, PHF20, PIK3C2A, PLEKHG2, PLPBP, PLXNA1, PLXNA2, PNMA8A, POLI, POLR1G, POLR2K, POLR3D, POLR3H, POMT2, PPP1R2, PPP1R21, PPP2R5C, PRDX6, PREPL, PRKCA, PRRC2B, PSD3, PSEN1, PSMD7, PTGR3, PTGS1, PXN, QSOX1, RAB18, RAB22A, RAB35, RAB7A, RASAL2, RBM33, RCAN3, RCN1, RER1, RGP1, RNF24, ROBO1, RPL13, RPL23, RPS6KA2, RPS6KA3, RRAS2, RRM2, RSU1, RTN3, RWDD4, SAP18, SAR1B, SBNO1, SCARB2, SCD, SCN8A, SDF4, SEC22A, SERBP1, SERINC3, SERP1, SERPINE1, SF3A3, SFT2D2, SH3BP2, SH3PXD2A, SHC1, SHMT2, SIK2, SIRPA, SIRT5, SIX4, SKP1, SLC25A11, SLC27A4, SLC31A1, SLC38A2, SLC44A2, SLC6A6, SLC9A8, SMAD2, SMAD4, SMAD5, SMURF2, SNTB2, SNX1, SNX33, SOD2, SON, SOS1, SPAG9, SPARC, SPDYA, SPOP, SRA1, SRD5A1, SREBF2, SRP14, SRSF3, SRSF4, SRSF7, SSR1, STARD4, STAT6, STK10, STK17A, STMN1, STT3A, STT3B, STX6, SUB1, SUMO3, SURF4, SYNC, SYNRG, TADA2B, TBC1D1, TBC1D20, TBC1D22A, TBC1D9B, TCF3, TCP1, TCTA, TENT2, TFDP1, THBS1, THBS2, TIMP2, TLK1, TM2D2, TM9SF3, TMCO1, TMED10, TMED7, TMEM165, TMEM167A, TMEM192, TMEM50A, TNFAIP1, TNFRSF10B, TNPO1, TOX4, TPD52L2, TPI1, TPP1, TRAF3, TRIM27, TRIM33, TRIO, TRIP12, TXNDC15, TXNDC17, TYSND1, UBA3, UBE2H, UBE2J2, UBE2L3, UBQLN1, UBTF, UBXN7, USO1, UVRAG, VAPB, VPS41, VPS53, VTI1B, WARS1, WDR26, WDR35, WNT2B, XRCC5, YBX1, YPEL5, YWHAH, YWHAQ, YWHAZ, YY1, ZBTB40, ZDHHC9, ZFAND3, ZKSCAN1, ZMYM4, ZNHIT6, ZNRF1

Column: NIHMS819001-supplement-supp_dataset3.xlsx-c_HCMV_vs_siCPEB1_HFFs-Table_S3c_APA_events_48_hours_post_siCPEB1_treatment_in_HCMV_infected_HFFs
Caption: events resulted in shortened 3′UTRs post-infection in the three cell types (Fig. 1a and **Supplementary Data Set 3**)
Genes (462): ABCC4, ACADSB, ACBD3, ACTB, ACTG1, ACTN1, ADAMTS1, AGFG1, AGO1, AIFM2, AK2, AKIRIN1, AMOTL1, AMOTL2, ANP32E, ANXA5, AP1G1, AP2B1, AP3D1, APBA2, APEX2, APH1B, ARF4, ARG2, ARHGEF12, ARID3A, ARID3B, ARIH1, ARIH2, ARL6IP6, ARMC8, ARSB, ATP2A2, ATP2B1, ATP6V1B2, ATP6V1E1, ATP8B2, AXL, BAG2, BBIP1, BCAP29, BCL2L13, BECN1, BEX4, BMI1, BNIP3L, BRD3, BSG, C2CD2L, CALM3, CALR, CAND1, CAP1, CARHSP1, CAT, CAV2, CCDC50, CCDC59, CCDC85C, CCDC93, CCND1, CD109, CD59, CD9, CDC42, CDC42BPA, CDC42EP3, CDH2, CDK17, CDK2AP1, CDKN2AIP, CELF1, CENPO, CERS6, CIRBP, CLCC1, CLCN7, CLINT1, CLPX, CLTC, CMPK1, CNDP2, CNIH4, CNN2, CNOT6, CNOT8, CNP, COL12A1, COL4A2, COL5A2, COPG1, CORO1C, CRLF3, CRTAP, CSDE1, CSNK1A1, CSNK1G2, CTBP2, CTBS, CTSD, CYB5B, CYBRD1, CYFIP1, CYTH2, DCAF8, DCTN6, DDHD1, DDX3X, DEGS1, DERL1, DGCR8, DNAJC5, DPYSL3, DR1, DSTN, DUT, ECE1, EIF2A, EIF4E, EIF4EBP2, ELL2, EMP1, ENTPD6, ENY2, EPB41L1, EPN2, ESYT2, ETF1, EXT1, F3, FAHD2A, FAM168B, FAM91A1, FBXO28, FBXW2, FCHSD1, FKBP1A, FN1, FUT4, G3BP2, GATAD2A, GCDH, GDI2, GHITM, GLIPR2, GNA11, GNA12, GNAQ, GNG12, GNPNAT1, GNS, GOLGA7, GOLM2, GOLT1B, GPN2, GPR107, GRB10, GREM1, GRWD1, GTPBP1, GTPBP4, H1-0, HACD2, HDGFL3, HEBP2, HELZ, HERC4, HEXA, HGSNAT, HLA-E, HMGCR, HMGCS1, HNRNPA0, HNRNPC, HNRNPD, HNRNPF, HNRNPH1, HNRNPL, HSPA13, HSPH1, HYCC1, ICMT, IER3, IGF2BP2, IGFBP4, IL13RA1, INTS6, INTS7, IRAK3, ITM2B, JADE1, JPT1, KCTD18, KDELR1, KDELR2, KHDRBS3, KIF13A, KIF3C, KIFBP, KPNA1, KPNB1, LAMC1, LAMTOR3, LASP1, LIMS1, LIN54, LITAF, LMAN2, LMBR1, LMO4, LRRC14, LRRC40, LRRC8A, LRRFIP1, LTBP1, M6PR, MAGEH1, MAP1B, MAP4, MAPK6, MAPKAP1, MARK4, MEAK7, MED10, MED13L, METRN, METTL9, MICALL1, MMP14, MRFAP1, MRPL3, MRPS10, MRPS28, MSTO1, MYADM, MYO9B, NADK, NAGA, NAMPT, NAP1L1, NBL1, NCEH1, NCOA3, NDFIP1, NDFIP2, NDRG1, NDST1, NEK4, NETO2, NFE2L1, NFIX, NFYB, NIPSNAP3A, NOMO3, NPLOC4, NSFL1C, NUCLEOLIN, NUS1, NUTF2, OAZ2, OGT, OSGIN2, OSTC, OSTM1, P4HA1, P4HB, PAM, PCBP2, PCGF2, PCLAF, PDXDC1, PEA15, PEBP1, PGK1, PGRMC2, PLAGL1, PLPBP, PLSCR1, PNRC2, POLE3, POLR2C, POLR2K, POLR3H, PPM1B, PPM1F, PPP1CC, PPP2CB, PPP2R2A, PPP4R2, PPP4R3A, PRKAR1A, PSAP, PSMF1, PTN, PURB, PXDN, PXN, QSOX2, RAB13, RAB21, RAB22A, RAB35, RAB7A, RASA1, RBM25, RCN1, RCN2, RER1, RIF1, RILPL2, RIOX2, RIT1, RMND5B, RND2, RNF10, RNF2, RPL13, RPL23, RPS6KA3, RRAS2, RRM2B, RSU1, RTCA, RTL8B, RTN3, RUNX1, RYK, SBF2, SBNO1, SCARB2, SCD, SCP2, SCYL2, SDF4, SDHAF3, SEC23A, SEC23B, SEC24D, SECISBP2L, SERBP1, SERPINE1, SFPQ, SFT2D1, SHC1, SIK2, SKIL, SLC25A11, SLC25A6, SLC2A3, SLC30A5, SLC31A1, SLC35A3, SLC35B4, SLC35F5, SLC38A1, SLC38A12, SLC38A2, SLC39A14, SLC4A7, SLC6A6, SMCHD1, SNRNP27, SNX19, SNX6, SOD2, SPARC, SPRED1, SRRD, SRSF4, SRSF6, SS18, SSR1, SSR3, STAMBP, STARD4, STAT6, STMN1, STT3B, STX6, STX7, TANK, TARS1, TBC1D20, TCF3, TCF4, TCP1, TENT2, TFDP1, TIMM17A, TIMP2, TM6SF1, TM7SF3, TMED10, TMEM106B, TMEM14A, TMEM183A, TMEM192, TMEM237, TMEM39A, TMEM50A, TMEM64, TMEM69, TMEM87B, TMX1, TNFRSF11B, TNPO1, TNPO2, TOB1, TOP1, TPD52L2, TPI1, TPM3, TRABD, TRAPPC8, TSLIG3B, TSNAX, TSPAN3, TWSG1, UBAP2L, UBE2F, UBE2G1, UBE2H, UBE2L3, UBE3C, UBQLN1, UBTF, UFL1, UGGT1, USF2, USO1, UVRAG, VAPA, VPS37A, VPS41, VTI1B, WAPL, WASHC4, WDR1, WNT5A, XIAP, XPR1, YARS1, YBX1, YME1L1, YPEL5, YRDC, YTHDF3, YWHAH, YWHAQ, YWHAZ, YY1, ZBTB7A, ZC2HC1A, ZDHHC9, ZFP36L1, ZFYVE16, ZNF148, ZNF207, ZNF367, ZNF544, ZNRF1, ZWINT

Column: NIHMS819001-supplement-supp_dataset3.xlsx-d_GFPoe_vs_CPEB1oe-Table_S3d_APA_events_in_CPEB1_overpressing_HFFs
Caption: events resulted in shortened 3′UTRs post-infection in the three cell types (Fig. 1a and **Supplementary Data Set 3**)
Genes (399): ABI2, ACOX1, ACP1, ACTB, ACTN1, ACTN4, ADAMTS1, ADH5, ADI1, ADNP, ADSS2, AGO1, AK1, AKIRIN1, AMIGO3, ANGPTL2, ANXA11, ANXA5, AP2B1, AP3D1, AP3M1, APH1B, APLP2, APOL2, APPBP2, ARHGAP32, ARHGAP35, ARID1A, ARIH1, ARL1, ARL6IP5, ARMC8, ARPC2, ARPC5, ARSK, ASB8, ATG7, ATP2A2, ATP2C1, ATP6V1E1, ATP6V1G1, AXL, B3GALT6, BACE2, BAG5, BMPR2, BOD1, CAB39, CABLES1, CAMK2N1, CAP1, CAPN7, CAPZB, CAV2, CBLB, CCBE1, CCND1, CCNK, CCNT2, CCT6A, CD2BP2, CD44, CD47, CD9, CDC50A, CDK2AP1, CENPO, CEP78, CERK, CIAPIN1, CLTC, CMPK1, CNIH4, CNOT7, COL4A2, COL6A3, COL8A1, COMMD2, COMMD5, COMMD9, CORO1C, CREBZF, CSDE1, CSNK1D, CTDSPL2, CTSD, CXCL12, DAZAP1, DBNL, DCAF10, DCTN4, DCUN1D3, DDAH1, DDX3X, DESI1, DNAJA1, DNM1L, DPP8, DYNLT1, EI24, EIF2S3, EIF4EBP2, ENOSF1, EPB41L1, EPG5, EPS15, ERGIC1, ETF1, ETS2, FAS, FBXO28, FBXW2, FCHSD1, FEZ2, FGF5, FNIP1, FRMD4A, G3BP1, GALNS, GALNT2, GCNT1, GDAP2, GDE1, GDI1, GGPS1, GJA1, GNA12, GNAZ, GNB1, GNG12, GOLGB1, GPATCH4, GPCPD1, GPR107, GPRC5A, GSPT1, GTPBP4, GXYLT1, H1-0, H2AC6, H6PD, HADHB, HGSNAT, HMGB3, HMOX2, HNRNPA2B1, HNRNPAB, HNRNPC, HS6ST1, HSPH1, HYCC1, IGFBP7, ILF3, INPP5A, INTS7, ISCA2, ISCU, JDP2, JPT1, KDELR3, KIF1C, KPNA4, LAMC1, LARS1, LASP1, LDHA, LEPROT, LMAN2L, LONP2, LPGAT1, LRP10, LRRC28, M6PR, MAGI1, MANF, MAP3K7, MAP4, MAPKAP1, MARCKS, MARCKSL1, MAT2A, MCFD2, MED13, MED21, MESD, MKRN1, MMP14, MOXD1, MPZL1, MRFAP1, MTHFD2, MYADM, MYO10, MYO9B, NAGA, NARF, NCS1, NDST1, NF2, NFASC, NFE2L1, NFYA, NIPA1, NOMO3, NONO, NPLOC4, NR3C1, NSD2, NUP98, OAZ1, OAZ2, OGT, OXTR, P4HB, PARP14, PARVA, PARVB, PBX1, PCYOX1, PCYT1A, PDCD1LG2, PDCD2, PDCD6, PDCD6IP, PDK1, PDS5A, PEA15, PEX19, PGK1, PHB1, PICALM, PIGN, PKP4, PLIN3, POLDIP3, POLH, POLR3D, POLR3H, PPP2CA, PPP3CA, PPT1, PRDX6, PRNP, PSEN1, PSMD7, PTTG1IP, PXDN, RAB11A, RAB21, RAB22A, RABEP1, RAD23A, RALB, RALBP1, RAP1GDS1, RAP2C, RBM28, RBPJ, RETREG2, RFWD3, RHBDD1, RHOA, RHOB, RHOJ, RILPL1, RNF41, RPL13, RPL23, RPP14, RPS27L, RPS6KA3, RUNX1, RUSC1, SAP30BP, SAR1B, SCARB2, SDC1, SDF4, SEMA3A, SERBP1, SERP1, SERPINE2, SETD7, SH3BGRL, SH3KBP1, SH3PXD2A, SHMT2, SIK2, SIRPA, SLC20A1, SLC25A17, SLC38A1, SLC38A12, SLC67A2, SLC6A6, SLC71A2, SLFN5, SMAD3, SMAD4, SMURF2, SNIP1, SNX1, SOCS5, SOD2, SPOP, SPRED1, SQSTM1, SRSF4, SRSF5, SSR1, SSR3, STAMBP, STARD4, STAU1, STC2, STK10, STK16, STK24, STMN1, STT3A, STX6, SUMO3, SYNGR1, SYNRG, SYPL1, TADA2B, TARS1, TAX1BP1, TBC1D9B, TBCC, TBL2, TBX3, TCTN3, TEAD1, TFAP2A, THBS1, THEM4, TIAL1, TIMM17A, TIMP2, TIMP3, TLCD3A, TLE4, TLK1, TM2D3, TM7SF3, TMBIM6, TMED10, TMEM43, TMEM9, TMF1, TMX1, TMX4, TOLLIP, TOR1B, TP53RK, TPI1, TRABD, TRAPPC2L, TRIM27, TRIM32, TRIM44, TSPAN3, TSPAN6, TXNDC17, UBE2F, UBE2G1, UBL3, UBXN4, UGGT1, UQCR10, UQCR11, USF2, USP47, VAPB, VASP, WARS2, WDR1, WDR43, WDR45, WIPF1, WSB2, XPR1, XYLT2, YBX1, YME1L1, YPEL5, YRDC, YY1, ZC3H15, ZCCHC10, ZDHHC16, ZDHHC9, ZFAND3, ZFP36L1, ZKSCAN1, ZMAT2, ZNF71, ZNF791

Column: NIHMS819001-supplement-supp_dataset3.xlsx-e_Mock_vs_HSV2_HFFs-Unnamed_6
Caption: events resulted in shortened 3′UTRs post-infection in the three cell types (Fig. 1a and **Supplementary Data Set 3**)
Genes (274): ACLY, AGAP1, AGFG1, AGGF1, AHCTF1, AHI1, AIFM2, AK4, AKT2, ANAPC1, ANKRD28, AP1G1, AP2A2, APBA2, ARHGAP32, ARHGAP35, ATG4B, ATP2A2, AZIN1, B3GALNT1, BAZ2A, BCR, BRWD1, C19orf12, CABLES1, CAPZB, CCNA2, CD2BP2, CD44, CDK12, CDYL, CEBPG, CEP104, CEP41, CEP43, CHTOP, CIAPIN1, CIRBP, CITED2, CNIH4, CNOT2, COL5A1, CPSF6, CREBBP, CRTAP, CTDSP2, CTDSPL2, CTSB, CYB5B, CYLD, DAB2, DBNL, DELE1, DLGAP4, DNAJA1, DOCK5, DTL, EGLN1, EHMT1, EIF1, EIF2S2, EIF4A1, EIF4E, EMC1, EPHA4, ERCC1, ESYT2, ETF1, EXT1, EZR, FAHD2A, FANCI, FCHSD1, FHL2, FMNL3, FOXP1, FRMD4A, FZD4, FZD7, GATA2, GATAD2A, GCOM1, GFER, GLUL, GNA12, GNAI3, GNB1, GPN2, GPRC5A, GRB10, GTPBP1, GXYLT1, H2AJ, H3-3B, HADH, HIPK1, HLA-E, HNRNPA2B1, HNRNPDL, HNRNPH3, IDH3A, INPP5K, IPO9, JADE2, JPT2, KATNBL1, KCMF1, KIAA0930, KIF13A, KIF3C, KMT2E, KPNA1, LANCL2, LRPAP1, LRRFIP2, LUZP1, MACO1, MAGI1, MAPK1, MAPKAP1, MARCHF6, MBOAT2, MEF2D, METAP2, METTL14, MKI67, MMADHC, MPRIP, MRPL21, MRPS14, MRPS25, MTMR3, NARF, NASP, NAV2, NCAPG, NCOA1, NECAP2, NEK6, NFYA, NFYC, NPAS2, NSD2, NSFL1C, NUDT11, NUDT3, NUDT5, NUMB, NUP98, NUS1, NUTF2, OSBPL2, PANX1, PARVB, PBX3, PDCD6IP, PDK1, PGM3, PITPNC1, PLAGL2, PNPLA2, POLR3A, POLR3D, POLR3H, POMT2, POU2F1, PPIF, PPP4R2, PRDM4, PRMT2IP, PTGES3, PTP4A1, RAB10, RAB13, RAB22A, RAB2A, RAB35, RAD23B, RBBP4, RBM12, RBM25, RBM28, RBM33, RBM39, RCOR3, RIC1, RIF1, RMP64, RNASEH1, RNASEH2C, RNF216, RNF217, RPF2, RPL13, RPL15, RPL23, RPS28, RPS6KA3, RPS6KB1, RRP15, RTF1, SBF2, SBNO1, SCYL2, SENP2, SERP1, SET, SH3GLB1, SKI, SLAIN2, SLC16A1, SMAD2, SMC1A, SNRNP200, SNRPD3, SNX1, SNX33, SOX12, SPOUT1, SPTLC2, SREK1IP1, SRI, SRRD, SRSF6, SRSF7, STAG1, STAT3, STC2, STK10, STK38L, STX3, STXBP1, TBC1D20, TBX3, TFAM, TFAP2A, TLE4, TLK1, TMED5, TMEM183A, TMEM50A, TRAF7, TRAPPC2L, TRIO, TSC22D2, U2SURP, UBE2D4, UBE2G1, UBE2I, UBE2L3, UBE3B, UBL3, UQCC2, UQCRB, USP3, USP38, VAPA, WAPL, WDR26, WDR33, WDR43, WDR5, WDR76, WIPF2, WNK1, WNT5A, XRCC5, YWHAZ, YY1, ZBTB21, ZC3H13, ZNF473, ZNF84, ZPR1

Column: NIHMS819001-supplement-supp_dataset3.xlsx-e_Mock_vs_HSV2_HFFs-Unnamed_7
Caption: events resulted in shortened 3′UTRs post-infection in the three cell types (Fig. 1a and **Supplementary Data Set 3**)
Genes (276): ACLY, AGAP1, AGFG1, AGGF1, AHCTF1, AHI1, AIFM2, AK4, AKT2, ANAPC1, ANKRD28, AP1G1, AP2A2, APBA2, ARHGAP32, ARHGAP35, ATG4B, ATP2A2, AZIN1, B3GALNT1, BAZ2A, BCR, BRWD1, C19orf12, CABLES1, CAPZB, CCNA2, CD2BP2, CD44, CDK12, CDYL, CEBPG, CEP104, CEP41, CEP43, CHTOP, CIAPIN1, CIRBP, CITED2, CNIH4, CNOT2, COL5A1, CPSF6, CREBBP, CRTAP, CTDSP2, CTDSPL2, CTSB, CYB5B, CYLD, DAB2, DBNL, DDX52, DELE1, DLGAP4, DNAJA1, DOCK5, DTL, EGLN1, EHMT1, EIF1, EIF2S2, EIF4A1, EIF4E, EMC1, EPHA4, ERCC1, ESYT2, ETF1, EXT1, EZR, FAHD2A, FANCI, FCHSD1, FHL2, FMNL3, FOXP1, FRMD4A, FZD4, FZD7, GATA2, GATAD2A, GCOM1, GFER, GLUL, GNA12, GNAI3, GNB1, GPN2, GPRC5A, GRB10, GTPBP1, GXYLT1, H2AJ, H3-3B, HADH, HIPK1, HLA-E, HNRNPA2B1, HNRNPDL, HNRNPH3, IDH3A, INPP5K, IPO9, JADE2, KATNBL1, KCMF1, KIAA0930, KIF13A, KIF3C, KMT2E, KPNA1, LANCL2, LRPAP1, LRRFIP2, LUZP1, MACO1, MAGI1, MAPK1, MAPKAP1, MBOAT2, MEF2D, METAP2, METTL14, MKI67, MMADHC, MPRIP, MRPL21, MRPS14, MRPS25, MTMR3, NARF, NASP, NAV2, NCAPG, NCOA1, NECAP2, NEK6, NFYA, NFYC, NPAS2, NSD2, NSFL1C, NUDT11, NUDT3, NUDT5, NUMB, NUP98, NUS1, NUTF2, OSBPL2, PANX1, PARVB, PBX3, PCGF2, PDCD6IP, PDK1, PGM3, PITPNC1, PLAGL2, PNPLA2, POLR3A, POLR3D, POLR3H, POMT2, POU2F1, PPIF, PPP4R2, PRDM4, PRMT2IP, PRRC2B, PTGES3, PTP4A1, RAB10, RAB13, RAB22A, RAB2A, RAB35, RAD23B, RBBP4, RBM12, RBM25, RBM28, RBM33, RBM39, RCOR3, RIC1, RIF1, RMP64, RNASEH1, RNASEH2C, RNF216, RNF217, RPF2, RPL13, RPL15, RPL23, RPS28, RPS6KA3, RPS6KB1, RRP15, RTF1, SBF2, SBNO1, SCYL2, SENP2, SERP1, SET, SH3GLB1, SKI, SLAIN2, SLC16A1, SMAD2, SMC1A, SNRNP200, SNRPD3, SNX1, SNX33, SOX12, SPOUT1, SPTLC2, SREK1IP1, SRI, SRRD, SRSF6, SRSF7, STAG1, STAT3, STC2, STK10, STK38L, STX3, STXBP1, SYNRG, TBC1D20, TBX3, TFAM, TFAP2A, TLE4, TLK1, TMED5, TMEM183A, TMEM50A, TRAF7, TRAPPC2L, TRIO, TSC22D2, U2SURP, UBE2D4, UBE2G1, UBE2I, UBE2L3, UBE3B, UBL3, UQCC2, UQCRB, USP3, USP38, VAPA, WAPL, WDR26, WDR33, WDR43, WDR5, WDR76, WIPF2, WNK1, WNT5A, XRCC5, YWHAZ, YY1, ZBTB21, ZC3H13, ZNF473, ZNF84, ZPR1
